Gene lists read by software from the paper's tables and supplementary files (Rummagene). Names were converted to human gene symbols, whatever the organism studied; row order is not kept.

Genes (9): ACAN, ALPL, BGLAP, COL10A1, COL1A1, COL2A1, HPRT1, RUNX2, SOX9
Column: ten.tea.2018.0237.nxml--Gene_symbol
Caption: performed according to the BioRad PrimePCR_Assay_Quick_Guide_D101868_VerB. Primer mixes used in qPCR are given in **Table 1**  List of Genes Used in Quantitative Real-Time Polymerase Chain Reaction ExperimentsALPLACANBGLAPCOL1A1COL2A1COL10A1HPRT1RUNX2SOX9

Paper: PMC6784494
